Paper: PMC3495223
Gene lists read by software from the paper's tables and supplementary files (Rummagene). Names were converted to human gene symbols, whatever the organism studied; row order is not kept.

Column: 1475-2867-12-40.pdf-5-Gene
Genes (15): AREG BCL2L1 CASP1 CASP4 CD44 CXCR4 FASLG HDAC4 HDAC7 NF1 PTEN S100A8 S100A9 STMN2 WT1

Column: 1475-2867-12-40.pdf-6-Gene; 1475-2867-12-40.nxml--Gene
Caption: are 19 genes up-regulated and 25 genes down-regulated in pediatric AML (Table 2 and **3**)  Genes down regulated in the pediatric AML compared with normal controlHOXB9HOXA5I D3I GF2I D4FOXC1HOXA7CXCL1HOXC9HOXA3HOXA4DKK3JUNSTAT4HOXB1FGFR1FOXM1HDAC2HMBSI D1I D2CDKN2BDDX1HDAC1BRCA1
Genes (20): BRCA1 CDKN2B CXCL1 DDX1 DKK3 FGFR1 FOXC1 FOXM1 HDAC1 HDAC2 HMBS HOXA3 HOXA4 HOXA5 HOXA7 HOXB1 HOXB9 HOXC9 JUN STAT4
